Paper: PMC4836169
Source: Rummagene, which extracts columns of genes from supplementary tables. Genes are given as human symbols even where the study used another organism, and not in the table's order.

Column: 13071_2016_Article_1500.nxml--Cytokine
Caption: a significant reduction in B220 cells compared with untreated and PAL+Qs treated animals (Table **3**)  Percentages of splenocyte populations (CD45, CD4, CD8, CD197, CD62L, CD27, B220) in untreated BALB/c mice, treated with AA0029+Qs and immunised with AA0029+Qs+rFh15 and AA0029+Qs+rFh15b 2 weeks after immunisation schedule. Data presented as the mean ± standard error of the meanCD45CD4CD8CD197CD62LCD27B220
Genes (5): IL6 IL10 IL4 IL17A IL2

Column: 13071_2016_Article_1500.nxml--Cell_population
Genes (6): CD8A SELL CD4 PTPRC CD27 CCR7
